Paper: PMC3552847
Gene lists read by software from the paper's tables and supplementary files (Rummagene). Names were converted to human gene symbols, whatever the organism studied; row order is not kept.

Column: pone.0055011.s001.xlsx-Sheet1-Unnamed_1
Caption: (otic genes that are not up-regulated by FGF). Full gene lists are provided in **Tables S1**  List of all otic-enriched genes. (XLSX)  Click here for additional data file
Genes (269): SP4, USP44, BLNK, RET, LUM, TRAF5, NFASC, YPEL3, IL17RD, FOXG1, PNOC, CPLX1, SLC4A7, ATP13A3, SOX10, CBLN4, TOX3, CER1, AFAP1, PDE10A, ANK2, KIT, BFSP2, DUSP16, MTMR7, DUSP4, FGF8, SLU7, CYFIP2, MEX3A, EFNB2, RDH10, CTBP2, DEPDC1B, JAG1, STRA6, GNG13, BEND3, CCND1, CACFD1, RASD2, MSI1, PLXNA2, CRHBP, FZD8, PDLIM4, BMPR1B, SKIDA1, PPP1R17, DLX6, VAV3, HES6, FGFRL1, KBTBD8, FST, NCAM1, IRX1, KCNK2, ETV5, MCF2L, DHRS3, IRS2, ABTB3, DUSP6, ROBO2, AADACL4, NFYA, GATA3, UCK2, BCL7A, SPINK5, RFX3, NGFR, EYA2, HAS2, TLL1, CNTN4, DLL1, SALL1, DCLK1, HOMER2, LRRC28, FSTL4, CYP26C1, FGF18, NKX2-6, VCAN, CEP95, ARK2C, ATF7IP, HEY1, LFNG, AMIGO2, YPEL2, ETV4, NCS1, PGM2L1, SOX2, GLDC, CAMK1G, NSG1, CMTM8, CA1, NRTN, DDX17, FGF3, TLX1, MID1, ZNF821, HTRA3, TMOD2, ISL1, UGT8, TRIL, THRB, TMTC4, CPNE4, STC2, NUFIP2, MYH6, GCHFR, TRABD2B, CDR2, MECOM, LRFN1, APH1B, GBX2, EBF3, FOXC2, SPRED1, MYCN, HELQ, UPRT, CABLES1, CSDC2, MEF2C, MEOX1, WSCD2, GSKIP, UBE2W, RALGPS1, SOX3, SFRP1, TMEM169, ZNF462, EYA4, ST6GAL1, SLC29A1, CHD1, SYNPO2L, NOS1, ENPP3, SETD9, RIPK4, OTX2, IMMP1L, RGMA, TNNC2, PFKFB3, RBM33, HES5, CFAP43, FNIP2, ATP2B1, ZNF532, GPR39, MGA, WNK2, SLC13A3, ITGB3, SPRY2, CXCR4, SMOC1, KHDRBS3, ZIC2, DPYSL4, ZNF148, NEFM, PLCH1, CYP27C1, CBLN1, EPHA4, NTN1, OPRL1, ABCC4, NLN, FGF19, NOS2, MAGI2, TMEM229B, SCD5, MPHOSPH9, ADGRG1, CHL1, SOX11, EPHA7, RNF150, LRRC8B, PMEPA1, KLF7, GRB10, ACVR2B, GRPR, NAP1L2, GAP43, RASGRF2, GALNT16, MMD2, CYP26A1, PAX2, RTN1, KCNC3, IRX4, DBX2, TMEFF1, HMGA2, SPRY1, CCDC3, GLS, CXCL12, CEP89, RNF152, DACH1, SCG2, PTPRU, LRIG3, PKDCC, EEF1AKMT1, CDON, KIF1A, PLEKHG4, KCTD1, ILDR2, CRTC1, ZNF385C, KIF14, VAT1L, SLC16A1, CCNE1, FABP5, AP1S3, TMEM47, ADAMTS7, VEGFD, MN1, PLCG2, NKX2-5, EDNRA, NEDD9, ACTN2, RBM24, TBX1, KLHL32, SALL4, SLC6A6, TCF21, ASXL3, NR2F2, ACSL4, CADPS2, SLC35F2, SOX8, SLC44A5, GHRH, PCYT1B, ST6GAL2, ZBTB16, PRL, SART3

Column: pone.0055011.s002.xlsx-Sheet1-Unnamed_1
Caption: that are not up-regulated by FGF. Full gene lists are provided in Tables S1, **S2**  List of all FGF up-regulated genes. (XLSX)  Click here for additional data file
Genes (168): FGG, NEDD9, TSC22D1, PHLDA2, ADORA2A, SYK, VNN1, HAPLN1, LSP1, ETV5, ISL1, MMP2, SPINK5, SLC16A12, NOS1, CSRNP1, COL9A3, FOXG1, RAB31, ZFP36L1, SLC27A4, SLC39A12, PTPRB, OXT, FGF8, SULF1, CKMT2, MLLT6, FABP5, KLF15, CIDEA, CADPS2, F2RL2, LINGO3, SEMA3D, TWIST1, NAV2, INHBA, SV2B, NEUROG2, KRT20, ENO2, ST6GAL1, COL3A1, PAX2, DUSP6, FZD5, PTN, PHACTR1, NRARP, PNOC, HES6, AKAP12, CXCR4, DMRT3, VEGFD, CMBL, NPTX2, FZD8, SLC1A6, EPHA5, CYTL1, UACA, BMP7, CD3E, PFKFB3, HS3ST3B1, COL4A1, CYP26C1, FGF18, DUSP5, SOX9, LITAF, RASD1, SUB1, NRP1, CDH5, CXCL14, CRHBP, FGF3, GREM2, OLFM4, CDKN2A, AADAC, PIK3R5, CHL1, UPP1, EYA2, ATP2B2, NEUROG1, PRDM16, NUAK2, SLC26A5, NEUROD1, LRIG1, AMY2A, CAVIN2, HHEX, MRC2, GRM7, PDE1C, CAMK2N1, BMP2, SOCS2, HES5, FOXD3, AADACL4, MYOF, EBF3, POF1B, NPY, OPRL1, LRIG3, ARC, GYPC, HHIPL1, STC2, ADAMTS8, TRIL, SPRY2, SNX30, TRAF5, SLC13A3, MECOM, GBX2, CYP26A1, PLXND1, ASTL, SLN, LMO2, IL17RD, PLSCR1, DBX2, SLC35E4, NKX2-5, KLF1, DUSP4, TSKU, TLX1, SLC39A10, EBF1, NCAN, ELK3, LIN28A, ARHGAP24, ALDH1A3, SNAI1, MYBPC1, JCAD, SP8, LHX5, GAL, IGSF10, SOX8, ETV4, NGFR, SLC16A3, IMPG1, TUBB6, GPR37, PCDH17, HPCAL1, MME, NTRK3, SPRY1, EOGT, HEY1, JPH1

Column: pone.0055011.s003.xlsx-Sheet1-Unnamed_1
Caption: are not up-regulated by FGF. Full gene lists are provided in Tables S1, S2, **S3**  List of all otic-enriched genes also up-regulated by FGF. (XLSX)  Click here for additional data file
Genes (48): NKX2-5, PNOC, FGF8, FABP5, EBF3, CADPS2, IL17RD, VEGFD, HES5, SP8, LRIG3, ST6GAL1, TLX1, TRIL, HES6, SPINK5, STC2, FGF18, FZD8, AADACL4, SOX8, PPP1R17, ISL1, DBX2, GBX2, CYP26C1, ETV4, HEY1, CRHBP, FGF3, MECOM, CHL1, FOXG1, NEDD9, NGFR, EYA2, PFKFB3, CXCR4, DUSP6, TRAF5, PAX2, OPRL1, SPRY1, DUSP4, SLC13A3, NOS1, SPRY2, CYP26A1
